Paper: PMC5982124
Source: Rummagene, which extracts columns of genes from supplementary tables. Genes are given as human symbols even where the study used another organism, and not in the table's order.

Column: sensors-18-01402.nxml--Satellites
Caption: study only counted the discrepancy of overlapping arcs as illustrated in Figure 8. Similarly, **Table 7**  Orbit 3D RMS (cm) of different schemes and its improvementSatellitesC31C32C33C34
Genes (5): CKLF, CD82, POLR3F, POLR3G, NES
